Paper: PMC4358402
Gene lists read by software from the paper's tables and supplementary files (Rummagene). Names were converted to human gene symbols, whatever the organism studied; row order is not kept.

Column: supp_29.5.495_Supplemental_TableS1.xlsx-L3_DRM_member_peak_regions-LIN35; supp_29.5.495_Supplemental_TableS1.xlsx-Embryo_DRM_member_peak_regions-LIN35
Caption: Supplemental Material
Genes (6): DPP6, EFL1, LIN37, LIN52, LIN54, LIN9
